Paper: PMC5745747
Source: Rummagene, which extracts columns of genes from supplementary tables. Genes are given as human symbols even where the study used another organism, and not in the table's order.

Column: 12920_2017_317_MOESM1_ESM.xlsx-Table_S1-Table_S1_The_list_of_qRT-PCR_primers_for_signature_genes; 12920_2017_Article_317.nxml--Gene
Caption: and specific primers for SBSPON were purchased from OriGene Technologies (Rockville, MD) (Additional file **1**)  Table S1. The list of qRT-PCR primers for signature genes. Table S2. Normalized expression levels (median and MAD) obtained by qRT-PCR from 45 independent FFPE samples and the classification result obtained using the 13 genes molecular signature with different sample normalizations. Table S3. Raw expression levels of 13 genes in the molecular signature obtained by qRT-PCR from 45 independent FFPE samples. Table S4. The list of 139 genes that were DE between SSA/Ps and both HP and CR samples. Table S5. The list of 172 genes, exclusively DE between SSA/P and HP samples. Table S6. The list of 1014 genes, exclusively DE between SSA/P and CR samples. Table S7. The list of 105 genes, DE in three comparisons. Table S8. Number of common genes between three different platforms. Table S9. Class probabilities assigned using empirical approach, normal approximation, shrunken centroid classifier (independent of the summary metric), and the Cantelli’s inequality lower bound when the 18-gene signature from Table 2 is used. Table S10. Class probabilities assigned using empirical approach, normal approximation, shrunken centroid classifier (independent of the summary metric), and the Cantelli’s inequality lower bound when the 16-gene signature from Table 2 is used. Table S11. Class probabilities assigned using empirical approach, normal approximation, shrunken centroid classifier (independent of the summary metric), and the Cantelli’s inequality lower bound when the 13-gene signature from Table 2 is used. (XLSX 275 kb)
Genes (13): CHFR, CHGA, CLDN1, KIZ, MEGF6, NTRK2, PLAAT3, PTAFR, SBSPON, SEMG1, SLC7A9, SPIRE1, TACSTD2

Column: 12920_2017_317_MOESM1_ESM.xlsx-Table_S4-Unnamed_1
Genes (136): ADGRG6, AK1, AMH, ANO1, APOD, APOL1, APOL2, ATG9B, BAMBI, BIRC3, C11orf86, C4BPA, CA13, CA9, CARD6, CASP5, CCL2, CCL22, CCND1, CCNP, CEMIP, CFB, CHFR, CHGA, CLDN1, CLDN2, CNGA1, CPE, CROT, CRYBG2, CSRNP1, CXCL10, CXCL9, CYP4X1, DCDC2, DEFA5, DPP10, EPSTI1, ERO1A, EVPL, FKBP10, FOXD1, FSIP2, GALNT6, GBP1, GBP2, GBP4, GOLGA7B, GPD1, GRAMD1B, GRIN2D, GZMA, HBB, HBEGF, HLA-DRB5, IDO1, IFI27, IFI6, IFIT3, IL2RG, IMPDH1, IRS2, JUNB, KIFC3, KIZ, KLK10, KLK11, KLK7, LAMP3, LCN2, LMO4, LYPD5, MAB21L4, MEGF6, MMP1, MSX2, MUC6, MX1, MYCN, MYRF, NEU4, NEUROD1, NOS2, NR0B2, NTRK2, NXF3, OAS2, PARP14, PIK3R3, PLA2G3, PLAAT3, PRUNE2, PTAFR, RAB27B, RAMP1, RASL11A, RHOBTB1, RNASE1, RNF183, SAMD9L, SBSPON, SEC16B, SEMG1, SFRP1, SHROOM2, SLC5A1, SLC6A14, SLC7A7, SLC7A9, SLFN5, SPIRE1, TACSTD2, TBX3, TESC, TFF2, TLX1, TM4SF4, TMEM45A, TMEM92, TNFSF15, TPD52L1, TRIB2, TRIM40, TRNP1, UBD, UNC5CL, URAD, VLDLR, VSIG1, VSIG2, WDR72, WSCD1, XAF1, YBX2, ZIC2, ZNF488

Column: 12920_2017_317_MOESM1_ESM.xlsx-Table_S5-Unnamed_1
Genes (122): ABCA7, ACE2, ADAMTS1, ALDH1A2, ANK3, ANXA10, AQP3, AVPI1, BEX1, BTG2, C3, CAP2, CAVIN3, CCDC88A, CCL8, CD14, CD244, CELSR1, CLCN2, CLDN18, CLDN4, CNNM4, COL2A1, CRYBA2, CSF3R, CTHRC1, CYP2J2, DDAH2, DDX60, DENND2A, DES, DISP2, DMBT1, DNTTIP1, EMB, ENPP1, FRAS1, FUOM, GP2, GPT2, GREM1, HLA-DQB1, HOXD10, HOXD9, HSPA1A, ID1, IER2, IER3, ILDR1, ITGAV, ITLN1, JUND, KCTD10, KLF4, KLK15, KLK8, KLRB1, LAMB2, LCP1, LEFTY1, LRRIQ4, LYPD6B, MIDN, MMP10, MNDA, MUC20, MX2, N4BP3, NCCRP1, NEDD9, NICOL1, NKX2-2, NMUR2, NUPR1, NXPE2, OR51E2, P3H2, PC, PDE9A, PDGFA, PEAR1, PEG10, PGGHG, PIM1, PLEKHH2, PPP1R3G, PRAP1, PRRT2, PSCA, PTPRC, RBBP8NL, RFX6, RHOB, RRAD, RUNDC3A, S100A9, SCG3, SERTAD1, SH2B3, SIRT6, SLC18A1, SLC52A1, SLCO1B3, SMOC2, SOX8, SRMS, TBC1D22B, TCN1, TDO2, TMEM238L, TMEM98, TMPRSS6, TPPP, TPPP3, TRHDE, TRIP6, TTR, VDR, VSTM2L, WNT5B, ZFP36, ZNF334

Column: 12920_2017_317_MOESM1_ESM.xlsx-Table_S6-Unnamed_1
Genes (1012): ABAT, ABCA1, ABHD2, ABO, ABTB1, ACACB, ACADS, ACAT1, ACOT9, ACOX1, ACP3, ACSF2, ACSF3, ACVR1C, ACY1, ACY3, ADA2, ADAM9, ADAMTSL1, ADAMTSL5, ADCY4, ADH6, ADM2, ADTRP, AFAP1L2, AGA, AGAP3, AGFG1, AGR2, AGR3, AGRN, AHCYL2, AHNAK2, AHR, AIFM3, AJUBA, AKR1B15, ALCAM, ALDH1A3, ALDH1B1, ALDH3B1, ALDH5A1, ALPG, ALS2CL, AMOT, AMOTL2, ANKRD22, ANO7, ANTXR2, ANXA1, ANXA2, ANXA3, ANXA5, AP1S3, AP3S1, APOBEC3B, AQP8, ARFGAP3, ARHGAP10, ARHGAP12, ARHGAP29, ARHGAP33, ARHGAP44, ARHGAP5, ARHGEF28, ARHGEF3, ARHGEF37, ARHGEF9, ARL14, ARL5B, ARL8A, ARRDC2, ARX, ASPG, ASPH, ASPHD2, ATG4A, ATOH1, ATOSB, ATP13A2, ATP6V1G1, AZIN2, B3GNT6, B4GALT2, B4GALT6, BACE2, BACH1, BAG3, BAHCC1, BAIAP2L1, BBS12, BCL2, BCL2L1, BCL2L15, BCO1, BDH1, BEST2, BFAR, BHLHE40, BICDL1, BIK, BMAL2, BMP7, BOK, BRINP3, BTF3, BTNL3, BTNL8, BTNL9, BZW1, C11orf91, C17orf67, C19orf33, C1GALT1, C1orf116, C2CD4A, C2CD4B, C6orf132, C6orf141, C8G, CA2, CAAP1, CABLES1, CALU, CAMK1D, CAPG, CAPN11, CAPN8, CAPRIN2, CASP10, CASP4, CASTOR2, CATSPERB, CBFA2T3, CBLB, CC2D1A, CCDC120, CCDC127, CCDC68, CCDC9B, CCL5, CCNG2, CCNO, CCNYL1, CCR6, CD2, CD247, CD276, CD58, CD59, CD63, CD68, CD82, CDH24, CDH3, CDHR2, CDKN2A, CDSN, CDX2, CEACAM7, CELSR3, CEMIP2, CEP85, CERS2, CES3, CHAC1, CHIC1, CHMP4C, CHP2, CHPF, CHRNA1, CIRSR, CITED4, CKLF, CLCA1, CLDN14, CLDN15, CLIC3, CLOCK, CLSTN3, CLTB, CLUH, CNKSR3, CNN2, CNN3, CNTN3, CNTN4, COL14A1, COL17A1, COL9A2, COPB1, CPA3, CPD, CPOX, CPT1A, CREB3L2, CRYZ, CTNNAL1, CTTN, CWH43, CXCL1, CXCL11, CXCL12, CXCL16, CXCL3, CYCS, CYP27A1, CYP2S1, CYP4F11, CYP51A1, CYTH2, DAP, DAPK1, DAPP1, DCUN1D5, DDC, DDIT4, DDX60L, DEDD2, DEPDC5, DEPP1, DHRS11, DHRS7, DHRS9, DIAPH1, DLL1, DLL4, DMD, DNAH1, DNAI4, DNAJC10, DNAJC3, DPP4, DPY19L1, DPYD, DSG3, DST, DUOX1, DUOX2, DUOXA1, DUSP14, DUSP4, DUSP5, DVL1, DYNLT3, E2F2, E2F8, ECT2, EEPD1, EFNA2, EFNA5, EHBP1L1, EHD1, EIF5A2, EIPR1, EMP1, ENGASE, ENPP4, ENTPD3, ENTPD5, ENTREP2, EPB41L3, EPHX4, EPS8L1, ERAP2, ERG28, ERI1, ERLEC1, ERRFI1, ETV3, ETV4, ETV5, ETV7, F3, FA2H, FABP5, FADS2, FAM114A1, FAM241A, FAM25A, FAM43A, FAXDC2, FBXO6, FCHO1, FDPS, FEM1C, FGF2, FGFR3, FGL2, FHL2, FLVCR2, FN3K, FOSL1, FOXD2, FOXP4, FRMD8, FRRS1, FRY, FURIN, FUT8, GAB2, GABRE, GADD45B, GALE, GALK2, GALNT3, GAN, GAREM2, GBA1, GBP3, GCC2, GCNT3, GDA, GDAP1, GDPD1, GEM, GFRA3, GFUS, GGT1, GIPC2, GIPR, GJC2, GK, GLIPR2, GLIS3, GLMP, GLRX, GMPR, GNA11, GNA15, GNPNAT1, GOLGA8A, GPCPD1, GPM6B, GPR143, GPR15LG, GPR160, GPR180, GPRIN1, GPX2, GRAMD2B, GRB7, GRHL1, GRINA, GSKIP, GSTO2, GSTP1, GTF2E2, GUK1, H1-2, H2AJ, HADH, HAPLN1, HAPLN3, HAPLN4, HAVCR1, HDAC9, HDC, HELZ2, HERC4, HERC6, HID1, HLA-F, HM13, HMOX1, HNF1B, HOXA3, HOXD3, HOXD4, HPGDS, HPSE, HR, HRCT1, HS3ST1, HSD11B2, HSPA4L, HTR1D, HTR4, HYAL2, IBTK, ICA1, ID3, IDI1, IFI27L2, IFI44, IFIT1, IFIT2, IFNGR1, IFNLR1, IFT70A, IGSF9, IL13RA2, IL15RA, IL17RE, IL18, IL1B, IL1R2, IL1RN, IL20RA, IL33, IL36R, IL6R, IL7R, INPP1, INPP5J, INSC, INSIG1, INSIG2, IQANK1, IRAK2, IRX2, ISG15, ISG20, ITGA1, ITGA2, ITGA6, ITGB1, ITGB4, ITGB6, JAGN1, JAK2, JMJD1C, KCNE3, KCNG1, KCNJ2, KCNK10, KCNK6, KCNQ4, KCP, KCTD14, KCTD21, KDM4A, KDSR, KIAA0040, KIAA1217, KIAA1549, KIFC2, KIT, KITLG, KLF2, KLHL30, KLK13, KLK3, KLK6, KPNA7, KREMEN1, KRT12, KRT19, KRT7, KRT80, KYNU, LACTB2, LAMA3, LAMB3, LAMC2, LAPTM4B, LATS2, LCOR, LDLR, LETM1, LGI4, LIF, LIMCH1, LMAN1, LMO7, LOX, LPCAT1, LPCAT3, LPGAT1, LPIN1, LPIN2, LPL, LRCH1, LRP10, LRP12, LRRC19, LRRC26, LRRC42, LRRC8A, LRRC8E, LYRM7, LYST, LYZ, MACC1, MAGED2, MAGI1, MAL2, MAMDC4, MAN1A1, MAOA, MAOB, MAP1LC3B, MAP2K3, MAP2K6, MAP3K6, MAP4K3, MAPK15, MAPK8IP1, MARCKSL1, MATCAP2, MAVS, MCFD2, MDFI, ME1, ME2, MEGF8, MEIS2, MESP2, MEST, MET, MFSD2A, MIA3, MID1IP1, MIPOL1, MLKL, MLPH, MMP12, MMP14, MNMIP1, MOGAT2, MORF4L2, MPG, MPP3, MPP7, MPV17L, MPZ, MRPL17, MSI1, MSMO1, MST1, MST1R, MTCL1, MTHFD2, MTSS1, MUC3A, MVD, MXRA8, MYBL2, MYBPC1, MYDGF, MYEOV, MYO1D, MYO7B, MYPN, NABP1, NAPG, NAT8, NBPF15, NCAM1, NCKAP5, NDEL1, NDUFC2-KCTD14, NDUFV1, NECTIN2, NECTIN4, NEURL1B, NFE2L3, NFKB2, NFKBIZ, NHSL1, NID2, NIPSNAP3A, NLRP2, NMD3, NMRK1, NOCT, NOP10, NOS3, NOSTRIN, NOTCH1, NPY1R, NR6A1, NRARP, NRG1, NSDHL, NTHL1, NUCB2, NUP62CL, NXPE4, OAS3, OCIAD2, ODC1, OPTN, ORAI3, OSBPL3, OSBPL5, OSBPL8, OSGIN1, OSTC, OTUB2, OTUD7A, P2RY1, P4HA1, P4HB, PALD1, PAM, PAPSS2, PAQR5, PARD6B, PARP8, PBLD, PBX1, PCBP4, PCDH20, PCSK5, PDE4C, PDE6A, PDE8A, PDIA4, PDK2, PDK4, PDLIM7, PDX1, PDXP, PERP, PF4, PFKFB3, PFKFB4, PFKP, PGAP3, PGM3, PHETA1, PHETA2, PHKA1, PHLDA1, PHLDA2, PHLDA3, PHLPP2, PIGZ, PIK3IP1, PIM3, PITPNC1, PIWIL1, PKIB, PKIG, PLA2G2F, PLA2G4C, PLA2G4F, PLAC8, PLAGL1, PLAUR, PLCD1, PLCG2, PLD2, PLEK2, PLEKHA1, PLEKHM1, PLEKHN1, PLIN3, PLK3, PLOD1, PLOD2, PLS3, PLXNA3, PMAIP1, PMEPA1, PMP22, PNMA1, PODN, PODXL, POLD4, POMP, PPA1, PPARGC1B, PPFIA3, PPL, PPP1R13L, PPP1R14C, PPP2R2A, PPP2R3A, PPTC7, PRDM8, PRKAB2, PRKAG2, PROM2, PRR5L, PRRG1, PRSS22, PSENEN, PSMA5, PSMB9, PTGDR, PTGDR2, PTMS, PTPN12, PTPN13, PTPRR, PTTG1IP, PWWP2A, PYCR1, RAB22A, RAB37, RAB3D, RABAC1, RALGPS2, RAP1B, RAP2B, RAPGEF3, RAPH1, RARG, RASA4, RASEF, RASSF6, RB1CC1, RBPMS, RCN3, RDH11, REEP6, RESF1, RGS2, RHBDF1, RHOC, RHOD, RHOF, RHPN1, RIMS3, RIN1, RIPK3, RIPK4, RMDN2, RNASE4, RNF149, RNF157, RNF8, RNLS, RPL22L1, RPL37, RPS6KA6, RRAS, RRM2B, RSAD2, RSPH1, RTN2, RTN4R, S100A11, S100A14, S100A16, S100A2, S100A6, SAA1, SAA2, SACK1H, SAT1, SATB2, SBNO2, SC5D, SCAMP5, SCAP, SCARA5, SCD, SCG5, SCN7A, SCO1, SDC4, SDCBP, SDR42E1, SEC13, SEC14L1, SEC14L2, SEC24A, SEC24D, SEC31B, SELENOS, SEMA4B, SEMA5A, SEMA6D, SEPHS2, SERAC1, SERPINA1, SERPINB1, SERPINB6, SERPINB8, SERPINE2, SERPING1, SESTD1, SETD7, SFTA2, SFXN1, SFXN3, SFXN5, SGK2, SGMS1, SGMS2, SGPP1, SH2D3A, SH2D7, SH3BP1, SH3BP2, SHB, SHF, SIGLEC12, SIM2, SLC16A3, SLC16A4, SLC17A4, SLC17A9, SLC19A3, SLC1A1, SLC22A15, SLC22A5, SLC25A29, SLC26A2, SLC28A3, SLC29A1, SLC2A1, SLC2A5, SLC30A7, SLC35C1, SLC35F5, SLC35G1, SLC37A1, SLC38A5, SLC39A5, SLC45A4, SLC4A11, SLC4A4, SLC4A7, SLC51B, SLC5A9, SLC6A20, SLC6A6, SLC7A4, SLC9A2, SLCO4A1, SLK, SMAD3, SMIM3, SMIM31, SMOX, SMURF2, SNX30, SNX9, SOCS3, SORD, SOWAHA, SOWAHC, SOX10, SP110, SPMIP4, SPRED1, SPRY4, SPTBN2, SQLE, SRD5A3, SREK1IP1, SRXN1, SSTR1, SSTR5, SSUH2, ST3GAL1, ST6GALNAC4, STAT1, STIM2, STING1, STRIP2, STX18, STX19, STX1A, STX7, STXBP1, STXBP6, SUCO, SUGCT, SWAP70, SYNM, SYNPO, SYP, SYT12, SYT8, SYTL1, TANK, TAX1BP1, TBC1D1, TBC1D9, TC2N, TCF12, TCIM, TCP11L2, TENT4B, TFAP2A, TFF3, TFRC, TGM2, THEM4, THY1, TIFAB, TIMP1, TIMP2, TIMP4, TINAGL1, TINCR, TIPARP, TJP1, TLCD3A, TLCD4, TLE3, TLR4, TM4SF1, TM4SF5, TM6SF2, TM9SF3, TMBIM1, TMC6, TMC7, TMED3, TMED9, TMEM106B, TMEM140, TMEM150B, TMEM163, TMEM165, TMEM171, TMEM209, TMEM236, TMEM263, TMEM38B, TMEM61, TMEM62, TMEM8B, TMPRSS3, TMT1A, TNFRSF10A, TNFRSF10B, TNFRSF11B, TNFRSF12A, TNFRSF1B, TNFRSF21, TNFSF9, TNK2, TNS4, TOR4A, TPK1, TPM4, TPRN, TRAM1, TRANK1, TRERF1, TRIB3, TRIM16, TRIM24, TRIM47, TRIM7, TRIM9, TRPM4, TSPAN1, TSPAN3, TSPAN5, TSPAN7, TSPAN8, TTC39A, TTC7A, TTC9, TTPA, TUBA4A, TUBB2A, TWF2, TXN, TXNDC17, TYRO3, UACA, UBA6, UBE2H, UBE2L6, UGT1A3, UGT2A3, UNC13D, UQCRFS1, USO1, USP18, UST, VEZT, VILL, VSIG10L, VSTM1, VSTM5, VWA1, VWA7, WHAMM, WHRN, WNK2, WWC1, WWC2, XKR9, YAE1, YIPF3, YIPF4, YIPF5, YPEL3, ZBTB10, ZC3H12A, ZDHHC2, ZDHHC9, ZFP3, ZFYVE1, ZG16B, ZMYND15, ZNF132, ZNF165, ZNF200, ZNF292, ZNF432, ZNF462, ZNF468, ZNF518B, ZNF575, ZNF606, ZNF704, ZNF706, ZNF764, ZNF813, ZNF841, ZNFX1

Column: 12920_2017_317_MOESM1_ESM.xlsx-Table_S7-Unnamed_1
Genes (112): ABTB2, ADGRF1, ADRA2A, ALDH1A1, ALDH1L1, ALDOB, ALDOC, APOBEC1, ARSJ, ATF3, B3GNT7, B4GALNT2, C12orf75, C4BPB, CCL13, CCN2, CD55, CDA, CHGB, CHST5, CLC, CLDN8, CNNM2, COL18A1, COL5A3, CPB1, CPNE8, CYP2C18, CYP2C9, CYP2W1, CYP3A5, EFNA3, EGR1, ETNK1, FAM3D, FFAR4, FOS, FOSB, FOXA2, FOXQ1, FREM1, FRMD3, FSCN1, GBA3, GBP5, GDF15, GPC3, HOXB13, HSD3B2, HSPA2, IGFBP2, IGFBP5, INSL5, JUN, KLF8, L1TD1, MFAP5, MROH6, MS4A12, MUC12, MUC17, NOX1, NQO1, NR1H4, NR4A1, NR4A2, NT5DC3, PCSK1, PDE3A, PDZK1IP1, PITX2, PLLP, PPP1R12B, PPP1R15A, PRAC1, PRXL2A, PTGDS, RBP4, RGS1, RHBDL2, SCG2, SDR16C5, SIDT1, SIK1, SLC14A2, SLC15A1, SLC37A2, SLC51A, SLC60A1, SLC9A3, SPINK5, SPON1, ST3GAL4, ST6GALNAC6, STOM, SULT1C2, SULT2B1, TBX10, TFCP2L1, THRB, TM4SF20, TMC5, TMEM200A, TMEM231, TMIGD1, TNNC1, TPH1, TUSC3, UGT2B7, VNN1, VWA2, WFDC2
